Source: Rummagene, which extracts columns of genes from supplementary tables. Genes are given as human symbols even where the study used another organism, and not in the table's order.

Genes (7): CACNA1C, CDKL5, CYFIP2, FMR1, SCN1A, SHANK3, UBE3A
Column: v1.xml-Table_1-Gene

Paper: PMC4958411
